Paper: PMC5550424 (part 14 of 14)
Gene lists read by software from the paper's tables and supplementary files (Rummagene). Names were converted to human gene symbols, whatever the organism studied; row order is not kept.

Column: 41467_2017_212_MOESM4_ESM.xlsx-Hematlas-Genesets-Unnamed_1023
Caption: to compute the associations of each ncRNA with over 6000 gene sets18 (Supplementary Data **3**)  Supplementary Data 3
Genes (5): DENND3, FAM163A, GJB2, HEY1, MYBL1

Column: 41467_2017_212_MOESM4_ESM.xlsx-Hematlas-Genesets-Unnamed_1024
Caption: to compute the associations of each ncRNA with over 6000 gene sets18 (Supplementary Data **3**)  Supplementary Data 3
Genes (5): CNPY4, COLEC12, LRCH2, SLC35D3, TPI1

Column: 41467_2017_212_MOESM4_ESM.xlsx-Hematlas-Genesets-Unnamed_1025
Caption: to compute the associations of each ncRNA with over 6000 gene sets18 (Supplementary Data **3**)  Supplementary Data 3
Genes (5): CCL26, ROBO3, SLC1A2, ZNF493, ZNF517
